Paper: PMC9969274
Gene lists read by software from the paper's tables and supplementary files (Rummagene). Names were converted to human gene symbols, whatever the organism studied; row order is not kept.

Column: main.nxml--Target
Caption: these play a critical role in the progression of liver tumors and drug resistance.7 **Table 1**  BCLM therapeutic targetsCXCR4CXCR3PD-L1CTLA-4CD47CCDC25a-UPRSTAT3GATM/MPS1IL-6MycPI3KPKM2AKTMMPEGFTGF-βcytoskeleton-associated proteinscircROBO1S100A10Notch1AGR3ER
Genes (13): AGR3 AKT1 CCDC25 CD274 CD47 CTLA4 CXCR3 CXCR4 EGF IL6 PKM S100A10 STAT3
